Paper: PMC6693559
Gene lists read by software from the paper's tables and supplementary files (Rummagene). Names were converted to human gene symbols, whatever the organism studied; row order is not kept.

Column: mmc2.xlsx-Gene_Expression_siMFAP1-Unnamed_3
Caption: 359 (39.7%) were downregulated and 545 (60.3%) were upregulated in siMFAP1 cells (Figure 5A; **Table S2**)  Table S2. Genes Misregulated upon MFAP1 Depletion (p < 0.05 and |Linear Fold Change| > 1.5), Related to Figure 5Significantly enriched GO biological process terms of misregulated genes upon MFAP1 depletion (p < 0.05 and Fold enrichment > 1.5)
Genes (232): ACTR1A, MT1A, RNASEH2A, PDE2A, CEP295, HMOX1, H3C2, UNK, UQCRC2, SEH1L, MAK16, MRPL42, BICC1, RRM2, MT2A, DUSP4, SLC11A2, MDM2, CARM1, ZNF860, NAP1L1, TOMM34, TPR, FTSJ1, RNF212, TAF9B, MPV17L, MFAP1, ELK4, SLC38A6, GBP2, H4C2, FOXL1, ZMAT3, INSYN2B, CCND1, GDF15, PLA2G12A, DPYD, DDX23, H2AC13, TTLL12, EEFSEC, COL12A1, DARS2, STOM, HOMER1, EIF2B2, MTCH2, DRAM2, SLC25A10, ETV4, H3C8, H2BC21, NRF1, TAGLN, ACACA, BLTP2, CENPI, TRAF7, DMD, GSTT1, CEBPZOS, HMGN2, ADGRE2, DESI1, PRKAR2A, CENPE, OGG1, METTL8, RCC2, PRR11, COPG2, BCAP29, PYGL, FAM86B1, TRIM44, ATP1A1, NCS1, CCDC50, KDSR, MLKL, H3-3B, BTG2, ANO6, H3C1, ADAM12, STAC, DPM1, NEFH, RPE, TP53, ACLY, IPO9, APRT, PRPS2, OR10W1, COTL1, PFAS, TULP4, ALDH7A1, TUBB3, SIGMAR1, HIPK3, WASHC4, H2BC11, TPD52L2, GEMIN5, DERL2, H4C4, ARMC6, IGF2BP3, WASHC5, G3BP1, CDKN1A, ATIC, RFLNB, OR1J4, FMR1, EIF1AX, MYBL2, FBN2, H4C12, GDF11, SRGN, H2BC5, PTPRS, FASN, UBA1, TTI1, CHML, CREB5, FIBP, TUBB4B, G6PD, H2AC17, ETHE1, TOMM40, SERPINE2, SOX4, DAD1, SRPK1, EIF4G1, LAMB1, SUV39H2, TPP2, H2AC11, SPTLC3, PRMT1, TRAP1, IPO8, DYNC2H1, DCAF10, PLEK2, SLC1A1, TNFRSF10D, H2BC17, NMBR, GBP1, MT1G, SLC6A8, RABEP1, TUBB2B, PTPRJ, FOXC1, TUBG1, MOCOS, KDM1A, PNPO, GLG1, SORD, TXNDC12, CSTPP1, H3C7, SMNDC1, CTSC, SULT6B1, H3C13, EGFR, MYBBP1A, ODC1, PLPBP, ANPEP, USPL1, NUP88, NCAPG, SPATA31D1, LPCAT2, SLC12A2, LPCAT3, TUSC3, PRMT3, NDRG1, CCDC88A, PSAT1, MX1, PDK3, TMEM69, ATP5F1D, H3C10, DPYSL2, XPO6, TOR1AIP2, ALCAM, HMGB3, PRPF3, MYO9B, KIF1C, HOOK3, CLSTN1, SLCO1B3, IMPACT, TTC3, HMGA1, ADGRA3, TAP2, ELK3, MAPKAP1, ARHGAP1, AGMAT, GYS1, HECTD3, MAP3K13, SLC25A23, SESN3, SLC9A7, AGPS, H2AC4, EPAS1, FAM117B, FANCD2, ADAM9

Column: mmc5.xlsx-AltSplicing_siTHOC1-Unnamed_7
Caption: splicing was observed after THOC1 depletion (1,022 alternative splicing events corresponding to 921 genes) (**Table S5**)  Table S5. Genes with Alternative Splicing Changes upon THOC1 Depletion (p < 0.01 and |Splicing Index| ≥ 2), Related to Figure 5
Genes (728): DTNB, TCERG1, NNT, SLC41A2, TUG1, PCID2, CLIC5, SDHAF3, RBM26, AGFG1, MCOLN3, KLC4, VTI1A, PTTG1IP, BMAL1, TSG101, ABCF3, C5orf63, TTC23, CABIN1, CHST8, CUX1, SLC23A3, SLC25A16, IL17RE, TENM1, ELOVL7, NUP62, KIF18A, DPP6, TRANK1, NPHP4, ADCY7, GSK3B, RAD1, MAP4K1, RHOBTB3, UBE4B, PCMTD2, TDRD3, OR1D4, FANK1, ANK3, ZCRB1, GNAI1, CTTN, RPL22L1, DAG1, DDX60L, NPAS2, NLRC3, POMT1, EI24, MAP2K6, PLB1, MCM10, NTM, PCCB, ATP6V1B2, SCIN, APPL2, PTPN4, NMD3, BCAS2, KLHL4, RUFY3, VPS52, SREK1, GPX2, ZFY, RAB3IP, GLB1L2, MDN1, SYT1, APC, NFIB, ARHGEF10L, TERF1, COL12A1, HSPA14, COMMD6, IFT56, TEX9, NPAT, SMARCC2, EXOSC2, PRMT5, MPHOSPH6, MAP4, DPCD, HEMK2, SPC25, MAST2, PRKD1, VAPB, DMBT1, ANAPC7, ANKRD44, MTCH1, FRA10AC1, CERS6, ZNF543, ACVR1, SLC17A5, KLHL33, DYNC2H1, SNX5, CLCN2, CCDC92, PAIP2, GRID2IP, DNAAF9, MIER3, ZNF302, ZBTB38, DLK2, MPDZ, NAP1L1, CAMK2A, FBN1, HERC1, FAIM, BOD1L1, MTA3, CAD, ZNF808, NOD2, STC1, SLC25A43, ARHGEF12, LYPD4, OCLN, ZFYVE26, MRFAP1, SUMF1, MSL3, TSHZ2, TPCN1, MSH6, CDCA7, DUSP19, API5, DOP1B, RAP1B, PSMD12, NAF1, KIF15, POGLUT1, DBT, COG3, IFT81, PPOX, RALGAPA1, TRAPPC9, SLC4A4, OVGP1, CRYM, GABPA, CRELD1, RHNO1, HECTD1, IRAK3, ATR, ALG2, ZNF440, MTAP, KIAA0825, FBXL20, MYO5A, CORO6, SMIM14, ZC3H15, USP45, SERINC5, EFR3A, KRT40, ATXN3, DMAC2, MELK, EPS15L1, SIKE1, MTRR, ANO3, SH2B2, CCDC68, ZCCHC17, TIA1, SORBS3, MOB3C, CBY1, MICA, MCTP2, EBAG9, MEX3B, MS4A18, TBC1D23, NDUFB7, ZDHHC6, MGLL, HSPE1, LTBP2, LAMC2, NCF1, PRG4, PITPNM3, PSMA2, RWDD1, HAND2, SRSF4, SNRPA1, PAM16, FAM114A2, JUP, LDB3, BABAM2, ITGB4, BRSK1, CLIP1, LIMCH1, PPFIBP1, XPR1, BEND3, ING4, ZNF311, LCE2A, DMD, LPO, NAGK, MYO16, RLIM, SLTM, HARS2, ARPC2, CIROZ, MFSD11, TRMT1L, PIK3C2B, NAV1, TAGLN, EIF2B4, PI4KA, C7, ARHGAP26, ZNF20, RAI1, GATA3, LAMTOR4, PFKM, TNRC18, BUD13, IL18R1, SUN2, BLTP1, ATG7, CLCN1, VPS13C, RFX3, TTC14, KRT71, DNAAF5, MOSPD1, PAFAH1B1, KLHDC2, IFNAR2, SLC27A2, IFT46, TRIM26, SNAI2, NOL8, MBNL3, FBXO6, IRAK2, MDGA1, ABR, WDFY3, C2CD3, TRMT10B, IL17REL, HNMT, TBC1D2B, C3, FAM13A, GARIN5A, CDKN1A, TXNDC15, ATAT1, ALDH6A1, ACACA, TEX13A, MLH1, NADK2, ACAD10, ZMAT3, NGEF, ACCS, ADAMTS6, NRDE2, AANAT, BCLAF1, TRA2B, EP400, ACACB, CEMIP2, PHYKPL, CEP112, ZNF585A, ERAP2, HNRNPA1L2, NASP, ZNF692, APP, PKN1, CAPN7, RTL8C, ANKRD18A, HCAR1, PTPRS, PPP3CB, ZNF90, LAMA3, PRKAR2B, LACTB, SKP2, RASAL2, TLK2, SLC26A11, SIM2, ALK, SH3BP2, TACC2, BAZ1B, KLHL1, SFXN5, SLC30A9, CNOT10, ITPRID2, ACSL3, SNCA, VWA5B2, AKR1B10, DHRS9, MAGEA6, KIF19, CREBBP, TMEM260, GNLY, FHIP1A, LY6G5B, DPY19L4, ZNF91, ICA1L, ANLN, LRRC37A3, FYTTD1, ANKRD11, TMEM67, AP3M2, CTNND2, TRAPPC8, SH3D19, ZNF709, GDAP1, CEP83, MAP3K13, ST3GAL5, MMS19, CEP57L1, SSBP2, WDR3, SLC9B2, NKTR, GK, TRAF7, MTMR9, CLK1, PRCC, DIS3L2, UQCC5, POLR1E, DNAJC10, PKN2, MCTP1, CCNG2, CMC1, PAEP, ATP9B, SVEP1, ZNF532, SLC30A7, SLC35B1, TRPM7, HSD17B7, FLT4, SNRPB, ZCWPW1, CDHR3, KANSL3, MYO1F, SETD2, TMX3, ARID4A, NCKAP5, IPCEF1, COL28A1, TAF1, GNPAT, GOLGB1, USP34, GOLT1B, SEC13, CHIC2, SLC30A3, B4GALNT1, DNAH14, GPR161, SSR4, CD80, PSMB8, SPATA24, ZC2HC1A, ADAMTS16, MCCC1, GTF3C4, COX7A2L, SESTD1, CRABP2, CCDC150, ZNF441, CCDC120, CBX6, RANBP3, TRIM46, NRG4, CDK17, NFYB, CNOT8, CALD1, COL14A1, MIER2, ANGPTL3, ADH7, PPARGC1B, RPL15, GATD1, MLLT6, PSMD6, NEDD4L, SULF2, C14orf93, STEEP1, KLK5, HSPG2, C12orf76, DBF4B, WDR7, ELL2, SRSF11, RALGAPA2, COX20, FBXO3, CEP135, CEP89, PRPF40A, HOMER1, SPTLC1, ATP13A3, RAB11FIP3, TMEM270, SREK1IP1, PPP1R3E, NANOS1, ATP6V1G2, TBC1D8B, TRIO, CDC42, PHACTR3, KNL1, PTBP2, SPPL2B, TNKS, ITGB5, MEMO1, TRIM39, MCOLN2, ULK2, CAMSAP1, PDE10A, ZNF148, REEP5, PRKCH, LRP4, DOCK4, RING1, XRCC6, KALRN, RANBP9, NRP1, PALB2, ALG13, ATF2, SYS1, SCYL2, PPARG, NFASC, CHST12, EIF3H, ACAD11, EZH2, MORF4L1, NDRG2, ADAM32, RAF1, GON4L, MRPL36, MYCBP2, PIGW, CEP192, SAFB, MACROD2, ANKRD12, SPAG9, KATNIP, KNDC1, POLE, THOC1, ANKH, MUC12, SNX7, SENP2, ABCA1, ANKLE2, SAMM50, RSPO1, AGPS, ALDH7A1, ZNF124, CAST, CAV2, NRBF2, DGLUCY, ARID4B, TMEM50B, ZNF584, IQCB1, SORBS2, DNAH2, MRC2, ZFP69, ST6GALNAC6, VPS13A, CD244, PDE4A, INPP5F, PHLPP1, CTTNBP2, POLE2, ANXA9, CCT4, ATF7, CCDC93, ARFGEF2, LMBRD2, MBD2, TMEM115, MAPKAP1, ITPR1, SETMAR, TMEM184A, UBP1, G2E3, HMOX1, NUDT5, COPS4, ZNF605, ARMC9, SYAP1, BDH2, C1S, ARHGAP31, EMSY, SYCP2, ZNF610, TPP2, SRPX2, SLC25A25, LCE1D, UGGT2, JPT1, CELF3, PABIR2, CBLC, CHMP6, NPRL2, FCHSD2, ELMOD2, VRK2, ANKRD42, AKAP7, TTC23L, PSME3, KAT6B, AZI2, PALS1, CCNDBP1, CEP104, SLC39A11, PCLO, HMGA2, GPR137C, SLIT2, RC3H1, GARNL3, TXLNG, SEC62, POU2F1, ATP8B3, CTNNB1, PPARA, EXO5, TIPRL, LTBP3, SH3YL1, SYNE2, SPSB3, ATG3, GNE, CRYZL1, CD177, OAS3, HDAC7, DYNC1LI2, NINL, KCTD15, RBM19, NET1, TPD52L1, ZNF75A, GAB1, SAT1, SDF2L1, PHF21A, TSFM, ANP32A, YIPF4, ACAD9, SHANK2, ZNF644, P3H1, ATP2A2, CHMP1B, FXR1, PTPRT, HYCC1, OSTM1, BCS1L, SKA2, NID2, PMS1, SLC2A6, PNPLA3, METTL9, RCHY1, COXFA4, EFCAB8, GNGT1, ZSCAN20, ARHGAP5, RNGTT, PLXNB2, UBE2I, BAZ2B, LUC7L3, HMGCR, NUFIP1, ALPK2, MXRA7, ABCA5, SACK1A, DCBLD2, NEK10, ATPAF1, GOLGA1, FRY, CPAP, ASB18, MYO10, DNAH9, TMEM267, KATNA1, ACP1, HECTD4, CYBRD1, ARAP3, ZNF236, RAET1G, CLPX, SRRM2, GNL1, RBM23, ARIH2, LGALS8, PFKFB3, ASAH2, PAXBP1, TMEM120A, CD44, TAS1R1, RAB2A, DENND4A, CBLN2, ZDHHC2, GATA6, PRR14L, RBM39, SUB1, TTC3, TRAF5, CIC, EBPL, PSMD2, RPGR, NCAPG, DOCK9, EPB41L5, BNIP2, LMBR1, NSD3, SESN2

Column: mmc3.xlsx-Gene_Expression_siTHOC1-Unnamed_3
Caption: (84 out of 67,528), and no biological process was significantly enriched in siTHOC1 cells (**Table S3**)  Table S3. Genes Misregulated upon THOC1 Depletion (p < 0.05 and |Linear Fold Change| > 1.5), Related to Figure 5
Genes (27): YY1, LIF, CHORDC1, PAPPA, OR5V1, RBM26, OR4M2, NAP1L1, ARIH2, HAPSTR1, SBNO1, G3BP1, HMOX1, STAMBPL1, KDSR, HELZ, SUPT6H, THOC1, HNRNPH2, H2BC21, GDF15, SIPA1L1, MIMS2, DDX39A, REEP5, PHLDA3, PDE10A
